Gene lists read by software from the paper's tables and supplementary files (Rummagene). Names were converted to human gene symbols, whatever the organism studied; row order is not kept.

Genes (7): GAPDH, IL6, IL4, IL10, FAS, SREBF1, TLR4
Column: main.nxml-Table_2-Target_genes

Paper: PMC11269790
